Paper: PMC10907598
Source: Rummagene, which extracts columns of genes from supplementary tables. Genes are given as human symbols even where the study used another organism, and not in the table's order.

Column: 41598_2024_55148_MOESM2_ESM.xlsx-Sheet1-antigen
Genes (25): CD80 CX3CR1 CCR4 CD28 CD24 FAS CXCR5 KLRC2 CD4 B3GAT1 CD5 NCAM1 CXCR3 CCR6 CCR7 TIGIT CD27 KLRC1 CD8A CD86 CD14 CCR5 CD19 CD38 CCR2
